Paper: PMC5511806
Gene lists read by software from the paper's tables and supplementary files (Rummagene). Names were converted to human gene symbols, whatever the organism studied; row order is not kept.

Column: MGG3-5-418-s001.xlsx-SuppTable_1-Unnamed_1
Caption: patient exomes for known variants or novel variants in relevant genes (Fig. 1; Table **S1**)  Table S1. Gene list. Table S2. Known ALS variants identified in patients that were likely causal. Table S3. Previously reported ALS‐associated variants found in Brisbane ALS patients at a minor allele frequency which renders them unlikely to be causal. Table S4. Novel rare damaging variants in ALS genes identified in ALS cases of unknown consequence likely comprising both true and false positives. Table S5. Novel rare damaging variants in similar disease genes identified in ALS cases. Table S6. Recent approaches used to genetically screen ALS patients  Click here for additional data file
Genes (244): AARS1, ACTA1, AFG3L2, AGT, ALAD, ALDH18A1, ALS2, ANG, ANO5, AP4M1, APEX1, APOE, APTX, AR, ARHGEF28, ATG5, ATL1, ATM, ATXN2, B4GALT6, BAG3, BCL11B, BCL6, BICD2, BSCL2, C9orf72, CA8, CACNA1A, CCDC88C, CCNF, CCS, CDH13, CDH22, CFAP410, CHCHD10, CHGB, CHMP2B, CLN5, CNBP, CNTF, CNTN4, CNTN6, COQ8A, COX20, CPT1C, CRIM1, CRYAB, CRYM, CSNK1G3, CST3, CX3CR1, CYP2D6, DAO, DCTN1, DES, DHTKD1, DIAPH3, DISC1, DMPK, DNAJB2, DNM2, DOC2B, DPP6, DRP2, DYNC1H1, EEF2, EFEMP1, EGR2, ELOVL4, ELOVL5, ELP3, EPB41L1, EPB41L4A, EPHA4, ERBB4, ERLIN1, EWSR1, FBLN5, FEZF2, FGD4, FGF14, FGGY, FHL2, FIG4, FLNC, FUS, GDAP1, GJB1, GLE1, GNB4, GNE, GRB14, GRID2, GRN, HADHB, HEXA, HFE, HNRNPA1, HNRNPA2B1, HSPB1, HSPB8, HSPD1, IGHMBP2, INF2, ITPR1, ITPR2, KBTBD13, KCNA2, KCND3, KDR, KIF1B, KIF5A, KIFAP3, LDB3, LIF, LIPC, LITAF, LMNA, LMNB1, LOX, LUM, MAOB, MAPT, MATR3, MED25, MFN2, MOBP, MORC2, MPZ, MRE11, MT-ND2, MTMR2, MYH7, MYOT, NAIP, NDRG1, NEFH, NEFL, NEK1, NETO1, NIPA1, NKX2-1, NPC1, NPC2, NT5C1A, ODR4, OGG1, OMA1, OPTN, PARK7, PCNA, PCP4, PDYN, PEX10, PFN1, PIK3R5, PLEKHG5, PLP1, PMP22, PNKP, PNPLA2, POLG, PON1, PON2, PON3, PRKCG, PRPH, PRPS1, PRX, PSEN1, PVR, RAB7A, RAMP3, RBMS1, REEP1, REEP2, RNASE2, RNF19A, RTN2, SACS, SARM1, SBF1, SBF2, SCFD1, SCN7A, SELL, SEMA6A, SEPTIN9, SETX, SH3TC2, SIGMAR1, SIL1, SLC1A2, SLC33A1, SLC39A11, SMN1, SMN2, SNCG, SOD1, SOD2, SOX10, SOX5, SPAST, SPG11, SPG7, SPTBN2, SQSTM1, SS18L1, STUB1, SUSD1, SYNE1, SYT9, TAF15, TARDBP, TBK1, TFG, TGM6, TIA1, TMEM240, TPM2, TPM3, TPP1, TREM2, TRIM2, TRPC3, TRPM7, TRPV4, TSEN54, TTBK2, TTPA, TUBA4A, UBQLN2, UNC13A, VAPB, VCP, VDR, VEGFA, VPS54, WASHC5, YARS1, ZFP64, ZFYVE26, ZNF512B, ZNF746

Column: MGG3-5-418-s001.xlsx-SuppTable_5-Supplementary_Table_5_Novel_rare_damaging_variants_in_similar_disease_genes_identified_in_ALS_cases
Genes (17): AARS1, AFG3L2, ALDH18A1, CACNA1A, FGD4, GDAP1, HSPB1, HSPD1, IGHMBP2, INF2, MYH7, NPC2, SBF1, SBF2, SPTBN2, STUB1, TPP1
